Paper: PMC8494911
Gene lists read by software from the paper's tables and supplementary files (Rummagene). Names were converted to human gene symbols, whatever the organism studied; row order is not kept.

Column: 41598_2021_Article_99344.nxml--Gene_symbol
Caption: analysis revealed 25 genes that differ statistically between healthy individuals and COVID-19 patients (Table **3**)  Differentially expressed genes between healthy individual and Covid-19 patientsALOX15BATMBANK1CLEC17ADNASE1L3FCRL4FCRL5FLGIGHG1IGHV1-2IGKCIL19KRT17KRT78LTFMALPARP15PLA2G2ASPDEFSPRR1BSPRR3TFF3TLE1TMPRSS11EZBTB16
Genes (22): KRT17, PARP15, DNASE1L3, TMPRSS11E, ALOX15B, ATM, SPRR3, MAL, TLE1, CLEC17A, FLG, LTF, ZBTB16, FCRL4, FCRL5, SPDEF, IL19, KRT78, TFF3, PLA2G2A, BANK1, SPRR1B
